Paper: PMC5290551
Gene lists read by software from the paper's tables and supplementary files (Rummagene). Names were converted to human gene symbols, whatever the organism studied; row order is not kept.

Column: e-73-00137.nxml--Unnamed_0
Genes (6): C12orf57, C2, C4A, NUCLEOLIN, POLR3H, TBL1XR1
